Paper: PMC6176871 (part 2 of 6)
Gene lists read by software from the paper's tables and supplementary files (Rummagene). Names were converted to human gene symbols, whatever the organism studied; row order is not kept.

Column: mmc5.xlsx-S4-Unnamed_0
Caption: is consistent with our preliminary data using the C1 Platform (Figures S1A and S1D; **Table S5**)  Table S5. Cluster Marker Genes in UC, C1 Data, Related to Figure 2
Genes (2254): AAGAB, AAMP, AATF, ABCB8, ABCC1, ABCF1, ABCG1, ABHD15, ABHD18, ABHD3, ABHD5, ABI3BP, ACAD10, ACADSB, ACAP1, ACAP3, ACAT2, ACCS, ACD, ACHE, ACLY, ACOT2, ACOX3, ACSS2, ACTR10, ACTR3, ACVR1, ACVR2A, ADAM17, ADAMTS2, ADAMTS6, ADAR, ADAT1, ADGRE5, ADH1A, ADH5, ADHFE1, ADIPOR1, ADPGK, AFF1, AFG2A, AGA, AGAP1, AGAP9, AGGF1, AHCYL2, AHDC1, AIRIM, AKAP7, AKIRIN1, AKT1S1, ALDH16A1, ALDH18A1, ALDH1A3, ALDH7A1, ALG14, ALG3, ALG9, AMMECR1, AMOTL2, AMY2B, AMZ2, ANAPC13, ANAPC4, ANAPC5, ANAPC7, ANGEL1, ANKAR, ANKFY1, ANKHD1, ANKLE2, ANKRD13A, ANKRD26, ANKRD35, ANKRD37, ANKRD46, ANO10, ANO5, ANXA2, ANXA7, AOPEP, AP1G1, AP2A2, AP3D1, AP3M2, AP3S1, AP3S2, AP4M1, AP5M1, AP5Z1, APBB1IP, APEX1, APH1B, API5, APOBEC3G, APOL2, APOL6, APOOL, APPL2, APTX, AQR, ARB2A, ARFIP2, ARHGAP15, ARHGAP20, ARHGAP24, ARHGEF37, ARIH2, ARL13B, ARL14EP, ARL17A, ARL17B, ARL2, ARL3, ARL6IP1, ARL6IP6, ARLN, ARMCX5, ARMH3, ARPC1A, ARPC3, ARRB1, ARSG, ARSJ, ASAP1, ASB14, ASCC3, ASIC1, ASNSD1, ASPA, ASPH, ATAD1, ATAD2, ATF7, ATF7IP2, ATG4A, ATL1, ATOX1, ATP2A2, ATP5F1B, ATP5MC1, ATP5MF, ATP5MG, ATP5MJ, ATP5PF, ATP5PO, ATP6V0B, ATP6V1A, ATP6V1B2, ATP8B4, ATPAF2, ATRAID, ATXN10, ATXN1L, ATXN7, AURKAIP1, AZI2, B3GLCT, B4GALT4, B9D1, BAG3, BAG4, BAMBI, BAP1, BBS10, BBS4, BBS5, BCKDHB, BCL10, BCL2L2, BCL7B, BCLAF1, BDP1, BECN1, BEND6, BEST1, BET1L, BGN, BHLHE22, BID, BIRC3, BIVM, BLOC1S1, BNC2, BNIP2, BORCS7, BRAT1, BRD9, BRIX1, BRMS1L, BRPF1, BRWD3, BTAF1, BTBD1, BTBD9, BTF3, BTN2A2, BTN3A1, BTRC, BUB3, BZW1, C12orf75, C17orf58, C17orf67, C19orf53, C1GALT1, C1R, C1S, C1orf54, C21orf91, C22orf39, C2CD5, C2orf68, C3, C3orf38, C3orf62, C5orf24, C6orf89, C7, C9orf78, CAB39, CABCOCO1, CACNA2D1, CACNB1, CACYBP, CANX, CAPRIN2, CARMIL1, CASC3, CAVIN3, CBFA2T2, CBLL1, CBR1, CBR4, CBX4, CCDC102A, CCDC117, CCDC121, CCDC150, CCDC170, CCDC184, CCDC25, CCDC57, CCDC59, CCDC6, CCDC80, CCDC88C, CCL19, CCL21, CCL7, CCN4, CCNH, CCNI, CCNJ, CCNY, CCNYL1, CCPG1, CCT7, CD164, CD24, CD2BP2, CD74, CDADC1, CDAN1, CDC14B, CDC23, CDC26, CDC42EP1, CDC42EP2, CDC42EP3, CDC42EP4, CDC42SE2, CDC7, CDIPT, CDK11B, CDK12, CDK14, CDK4, CDK5RAP1, CDK5RAP2, CDK7, CDK9, CDKL5, CEBPG, CELF1, CELF2, CELF4, CEMIP2, CENPL, CENPX, CEP126, CEP135, CEP295, CEP43, CEP68, CEP83, CEPT1, CERT1, CFAP96, CFAP97, CFLAR, CGGBP1, CHCHD3, CHD6, CHD8, CHEK1, CHERP, CHI3L1, CHI3L2, CHM, CHMP2A, CHMP2B, CHMP4A, CHMP5, CHMP7, CHP1, CHRNB1, CHUK, CIAO2B, CINP, CIP2A, CIRSR, CKAP2, CLASP2, CLDN12, CLEC11A, CLEC16A, CLIC2, CLIP1, CLIP3, CLN5, CLNS1A, CLPP, CLPTM1, CLPX, CLSTN3, CLTA, CLU, CLUH, CMTM6, CNBP, CNIH4, CNNM2, CNOT1, CNOT11, CNOT12, CNOT2, CNOT7, CNRIP1, CNTNAP3B, COA3, COA4, COA6, COA8, COASY, COG1, COG2, COG3, COG5, COIL, COL13A1, COL18A1, COL4A4, COL7A1, COL8A1, COLEC12, COLGALT1, COMMD3, COMMD7, COMMD9, COMT, COPB1, COPE, COPG1, COPG2, COPS5, COPS6, COPS8, COQ4, CORO7, COTL1, COX17, COX4I1, COX6A1, COX7A2, CP, CPA6, CPEB3, CPM, CPNE3, CPSF7, CPT1A, CPTP, CPXM1, CRBN, CRCP, CREB5, CREBBP, CREBL2, CREBZF, CRELD1, CRIP2, CRLS1, CRNKL1, CRTC1, CRYAB, CSAD, CSMD3, CSNK2A1, CSNK2B, CSPG4, CSRP2, CSTF1, CTCF, CTIF, CTNNAL1, CTNND1, CTR9, CTSA, CTSH, CTSK, CTSS, CUEDC2, CUL2, CUL3, CUL4B, CUL9, CUTC, CWC15, CXCL1, CXCL10, CXCL2, CXCL3, CXCL6, CXXC1, CXXC4, CXorf38, CYB561A3, CYB5A, CYB5B, CYB5D2, CYB5R2, CYB5R3, CYB5R4, CYC1, CYCS, CYP27A1, CYP4F12, CYP51A1, DAAM1, DACT1, DALRD3, DAPK3, DARS2, DAXX, DBI, DCAF12, DCAF4, DCBLD2, DCLK1, DCLRE1C, DCP1B, DCTN2, DCTN3, DCTPP1, DCUN1D3, DCUN1D4, DDAH1, DDHD2, DDIT4, DDOST, DDR1, DDRGK1, DDX11, DDX19B, DDX46, DDX5, DDX55, DENND2A, DENND2B, DENND2D, DENND4C, DEPDC4, DEPDC5, DGUOK, DHRS3, DHRS4L2, DHRS7B, DHRS7C, DHX30, DHX37, DIABLO, DIAPH1, DIP2B, DIS3, DLG2, DLGAP4, DLL4, DMAC1, DMAC2, DMAC2L, DMPK, DMXL2, DNAH2, DNAH9, DNAJB4, DNAJB9, DNAJC10, DNAJC2, DNAL1, DNAL4, DNASE1, DNHD1, DNPH1, DPF2, DPH5, DPM1, DPM2, DPY19L3, DPYSL3, DRAM1, DRAM2, DRC2, DRC3, DSE, DTNB, DTX4, DUS1L, DUSP1, DUSP10, DUSP14, DUSP3, DUSP6, DVL2, DYNC1I2, DYNC2I1, DYNC2I2, DYNC2LI1, DYRK4, E4F1, EAF1, EAPP, EBF4, ECD, ECHDC1, ECSIT, EDEM3, EDF1, EEF1AKMT3, EEF1B2, EEF1D, EEF2K, EFEMP1, EFEMP2, EFHD2, EFNA5, EGFR, EGLN3, EGR1, EHBP1L1, EID1, EIF1AX, EIF1AY, EIF2A, EIF2AK1, EIF2B4, EIF2B5, EIF3F, EIF3L, EIF4A2, EIF4A3, EIF4B, EIF4E, EIF4EBP1, EIF4ENIF1, ELAVL1, ELK1, ELK3, ELMO1, ELMO2, ELMOD3, ELOA, ELOB, ELP4, ELP5, EMC3, EMC4, EMG1, EML3, ENC1, ENDOD1, ENOSF1, ENOX1, ENPP5, ENTR1, ENY2, EPHA2, EPHX1, EPN1, EPRS1, EPS8L2, ERBIN, ERCC5, ERCC8, ERGIC3, ERLEC1, ESYT2, ETAA1, ETV5, ETV6, EVI2A, EVI5L, EXOC2, EXOG, EXOSC10, EXOSC2, EXOSC4, EXT1, EZH2, EZR, F8A3, FAF2, FAM107A, FAM171B, FAM174A, FAM177B, FAM193A, FAM20A, FAM216A, FAM220A, FAM222B, FAM76B, FAN1, FANCA, FANCD2, FAP, FARSB, FAU, FBLIM1, FBXL17, FBXW7, FBXW8, FCHSD1, FCHSD2, FDCSP, FEM1C, FGD1, FGD6, FGFR1OP2, FHIP1B, FHL1, FHL2, FICD, FKBP11, FKBP1A, FKBP2, FKBP4, FKBP8, FLNB, FLOT1, FMR1, FNBP1, FNBP1L, FNDC3A, FNDC4, FNTA, FOCAD, FOS, FOXJ2, FOXP1, FRMD4B, FRS2, FSAF1, FSD1L, FTO, FUNDC1, FXYD6, FYCO1, FYN, FYRD1, FYTTD1, FZD10, FZD7, G0S2, G6PC3, GAB2, GAB3, GABARAPL2, GADD45B, GALK2, GALM, GARS1, GATAD2A, GATAD2B, GATD1, GBA1, GBA2, GBGT1, GCA, GCDH, GCNT3, GCSH, GDI2, GDNF, GFPT1, GFUS, GGA3, GGCX, GGNBP2, GIPC1, GKAP1, GLB1, GLI1, GLI2, GLI3, GLIPR1, GLRX2, GLRX3, GMFG, GMPPA, GNA12, GNA13, GNAL, GNG10, GNL3, GNPDA2, GNPTAB, GOLGA8B, GOLGA8N, GOLPH3, GOLT1B, GOT2, GPANK1, GPAT3, GPATCH4, GPBP1L1, GPHRA, GPN1, GPR108, GPR176, GPR180, GPR22, GPR82, GPRASP2, GPX1, GPX8, GRAMD1A, GREM1, GRHL1, GRIK1, GRM8, GRSF1, GSDMD, GSDME, GSTM2, GSTM4, GSTP1, GTF2H1, GTF2H2, GTF2H3, GTF2IRD2, GTF3C1, GTF3C3, GTPBP1, GTPBP8, GUCY1B1, GZF1, H2BC12, H3-3A, H4C3, H4C9, HAND2, HAPLN3, HARBI1, HAS1, HAX1, HBEGF, HCCS, HCFC1R1, HCFC2, HDAC2, HDAC3, HDGFL2, HDGFL3, HDHD2, HEG1, HELB, HEMK1, HERC2, HERC4, HERPUD1, HHAT, HHIPL1, HIBADH, HIGD2A, HILPDA, HINFP, HINT1, HINT3, HIPK3, HIVEP1, HK1, HLA-DMA, HLA-DPB1, HLA-DRB1, HLA-DRB5, HLX, HMG20A, HMGB1, HMGCL, HMGCR, HMGN2, HMGN3, HMGN5, HNMT, HNRNPA0, HNRNPA1L3, HNRNPA2B1, HNRNPD, HNRNPLL, HOXA10, HOXA11, HOXA7, HOXA9, HOXD9, HPRT1, HPS1, HSBP1L1, HSD11B1, HSP90AA1, HSPA13, HSPA1L, HSPA2, HSPA5, HSPA6, HSPB1, HSPB6, HSPB8, HSPBP1, HTRA2, IARS1, IBTK, IDE, IDH3B, IDO1, IDS, IFI27L2, IFI44L, IFIH1, IFNGR1, IFT122, IFT22, IFT43, IFT46, IFT52, IFT57, IFT74, IFT80, IGDCC4, IGF1, IGFBP5, IGFBP7, IGHMBP2, IGIP, IKBKE, IL16, IL32, IL33, IL34, IL3RA, IMP3, IMPDH1, IMPDH2, ING1, ING5, INMT, INPP1, INPP5B, INPP5E, INSIG2, INSYN2A, INTS10, INTS13, INTS14, INTS2, IP6K3, IPO8, IQCB1, IQCC, IRAG2, IRAK4, IREB2, IRF2, IRF3, IRF7, ISLR, ITFG2, ITGAE, ITGB3BP, ITSN2, IVNS1ABP, JADE1, JAK3, JAM2, JAM3, JAZF1, JCAD, JRK, KANSL3, KANTR, KAT8, KCND3, KCNE4, KCNMA1, KDELR1, KDELR3, KDM4C, KDM5B, KHNYN, KIAA0232, KIF13A, KIF13B, KIF7, KLHL12, KLHL20, KLHL24, KLHL29, KLHL36, KNOP1, KPNA2, KRI1, KRIT1, KXD1, KYAT3, LACTB, LACTB2, LAMTOR2, LAP3, LARP4B, LCAT, LCORL, LCP2, LDB1, LDB3, LDHB, LDLR, LDLRAD3, LEMD3, LEO1, LETM1, LGALS3, LGALS9, LGI2, LGR4, LIMA1, LIMK2, LIN7C, LMCD1, LMOD3, LMTK2, LOC122539214, LOXL1, LPAR4, LRIG1, LRMDA, LRP10, LRP2, LRP6, LRRC37A3, LRRC7, LRRK1, LRSAM1, LRTM1, LSAMP, LSM12, LSM14A, LSM4, LTAP1, LTBP2, LUZP1, LYAR, LYG2, LYPLAL1, LYRM4, LYRM7, LYSMD1, LZIC, LZTS2, MACROH2A1, MAGEH1, MAGOHB, MAK16, MALT1, MAN2A1, MAOB, MAP1LC3A, MAP2K1, MAP3K11, MAP3K15, MAP3K3, MAP3K7, MAP7D1, MAP9, MAPK3, MAPK8IP3, MAPKAPK5, MARS1, MARVELD1, MBD4, MBNL3, MBOAT1, MBP, MBTD1, MCCC2, MCFD2, MCMBP, MCTS1, MCUR1, MDH2, MDK, ME2, MEA1, MED14, MED15, MED16, MED24, MED29, MED6, MED7, MEDAG, MEIS2, MEIS3, MEN1, METAP1, METRN, METTL1, METTL16, METTL22, METTL26, METTL2A, METTL5, METTL6, MEX3C, MFAP3, MFN1, MGAT1, MGMT, MICA, MICALL2, MICB, MID1, MIER3, MILR1, MINDY3, MINK1, MIS18BP1, MKRN1, MLF2, MLKL, MLX, MMP19, MMS19, MNAT1, MOAP1, MOB3A, MOB4, MORC4, MORN2, MOSMO, MOSPD3, MOXD1, MPZL1, MRFAP1L1, MRPL11, MRPL13, MRPL15, MRPL19, MRPL22, MRPL3, MRPL32, MRPL37, MRPL38, MRPL39, MRPL40, MRPL41, MRPL45, MRPL47, MRPL50, MRPL51, MRPL52, MRPL55, MRPL58, MRPS11, MRPS15, MRPS16, MRPS17, MRPS18A, MRPS18C, MRPS22, MRPS24, MRPS25, MRPS26, MRPS30, MRPS33, MRPS34, MRPS7, MRTO4, MSL3, MSMO1, MSRB2, MST1R, MSX1, MT1A, MT1X, MT2A, MTDH, MTERF2, MTFMT, MTHFS, MTIF3, MTMR14, MTNAP1, MTREX, MTX2, MUSK, MVB12B, MXRA7, MYCBP, MYD88, MYH13, MYO18A, MYO1B, MYPOP, MZT2B, N4BP2L1, NAA20, NAA25, NAA38, NAA50, NAAA, NAB1, NAB2, NACA, NADK2, NADSYN1, NAGA, NAGK, NAIF1, NANOS1, NAPG, NARS2, NAXE, NBPF1, NBPF15, NCAPD2, NCAPD3, NCAPG2, NCBP2, NCLN, NCOA7, NCOR1, NCOR2, NDE1, NDEL1, NDUFAB1, NDUFAF1, NDUFAF5, NDUFAF7, NDUFB2, NDUFB6, NDUFS6, NDUFV3, NECAB1, NEDD1, NEDD9, NEK3, NEMP2, NENF, NFATC3, NFE2L3, NFIB, NFIX, NFKBID, NFYA, NGRN, NIBAN2, NIPBL, NISCH, NIT2, NKAPD1, NKRF, NKTR, NKX2-3, NME2, NME3, NME4, NMI, NMNAT1, NOC2L, NOCT, NOL7, NOP16, NOP53, NOP56, NPDC1, NPM1, NPR2, NPRL2, NR1H3, NR2E3, NSA2, NSDHL, NSFL1C, NSUN3, NSUN4, NSUN5, NSUN6, NT5C3B, NTHL1, NTPCR, NTRK3, NUB1, NUCB1, NUCB2, NUDCD2, NUDT15, NUMB, NUP107, NUP188, NUP42, NUP58, NUP85, NUPR1, NUS1, NXN, NXPE3, ODF2, OFD1, OGA, OGFR, OGN, OGT, OLA1, OLFM1, OPN3, OPTN, ORC2, OSBPL5, OSBPL9, OSER1, OSGEP, OSGEPL1, OSR1, OTUD1, OTUD5, OTUD6B, OTUD7B, OXA1L, OXNAD1, OXR1, PA2G4, PAAF1, PABIR2, PACRGL, PAIP1, PAIP2, PALB2, PALS2, PAN2, PANK2, PAPLN, PAPSS2, PAQR7, PARK7, PARM1, PARP10, PARP14, PARP4, PARVA, PARVB, PAXIP1, PAXX, PBX2, PCBD1, PCDHGA6, PCED1A, PCGF1, PCGF5, PCNX2, PCNX4, PCSK6, PCYT1A, PDAP1, PDCD1LG2, PDCD5, PDE1A, PDE4C, PDIA4, PDLIM1, PDPN, PDRG1, PEA15, PEBP1, PELO, PET100, PET117, PFKM, PFKP, PFN1, PGAM5, PGAP2, PGBD1, PGD, PGF, PGGT1B, PGLS, PGM1, PHB1, PHC2, PHF10, PHF20, PHF8, PHKG2, PHLDA2, PHLDB1, PHLDB2, PHPT1, PHTF1, PHYKPL, PI4KA, PI4KB, PIBF1, PIERCE1, PIEZO1, PIGG, PIGH, PIGN, PIGT, PIGU, PIGX, PIK3R3, PITHD1, PITPNA, PITPNC1, PLA2G4C, PLAA, PLAC9, PLAG1, PLCB4, PLCD3, PLCH1, PLCXD1, PLEKHA4, PLEKHA6, PLEKHJ1, PLIN1, PLOD1, PLOD2, PLPBP, PLXNC1, PMM2, PMPCB, PMVK, PNKP, PNN, PNPO, POC1B, POC5, POGK, POGLUT1, POGLUT3, POLA1, POLE, POLE3, POLL, POLR1B, POLR1C, POLR1E, POLR1H, POLR2M, POLR3C, POLR3D, POM121, POP4, POP5, PPA1, PPARD, PPAT, PPDPF, PPIG, PPIL4, PPIP5K2, PPM1G, PPM1N, PPME1, PPP1R15A, PPP1R3D, PPP2CB, PPP4C, PPP5C, PPP6C, PPP6R2, PQBP1, PRDM6, PRDX4, PRDX6, PRELP, PREPL, PRIMPOL, PRKCE, PRKD2, PRKDC, PRMT1, PRPF18, PRPF38A, PRPF4, PRPH2, PRPS1, PRPS2, PRR11, PRR13, PRR16, PRR3, PRR5L, PRRC1, PRRX1, PRRX2, PRSS23, PRXL2C, PSMA1, PSMA6, PSMA7, PSMB2, PSMB6, PSMB7, PSMB9, PSMC3, PSMD1, PSMD2, PSMD4, PSMD6, PSMD7, PSME2, PSMF1, PSMG1, PSMG3, PTCHD1, PTGDS, PTGES3, PTGFR, PTGIS, PTGR1, PTGR2, PTK2, PTP4A1, PTP4A2, PTPDC1, PTPN11, PTPN23, PTPRD, PTPRR, PTPRT, PUM3, PUS3, PUS7L, PWP1, PXDC1, PXMP4, PYGO1, QTRT2, R3HCC1, R3HCC1L, R3HDM4, RAB11FIP5, RAB18, RAB24, RAB27A, RAB29, RAB30, RAB3GAP1, RAB4A, RAB8A, RABAC1, RABL3, RAD1, RAD23B, RAI14, RAI2, RALGAPB, RANBP1, RANBP2, RARB, RARG, RARRES2, RASA2, RASA4, RASGEF1B, RASL11A, RASSF1, RBFA, RBIS, RBL1, RBM12B, RBM14, RBM22, RBM28, RBM3, RBM42, RBM48, RBM7, RBMXL1, RBP5, RBX1, RCC2, RCN1, RCN3, RCOR1, RDH11, RDH13, RDH14, RECQL, RELB, RELCH, RESF1, REST, REX1BD, REXO2, REXO5, RFTN1, RFX3, RFXANK, RGL3, RGPD1, RGPD3, RGS11, RGS12, RGS16, RGS6, RHBDF1, RHD, RIC8B, RIMKLB, RIMOC1, RINL, RIPK1, RIPOR3, RNASEH1, RNASEH2A, RNASEK, RNF111, RNF112, RNF135, RNF14, RNF187, RNF19B, RNF2, RNF213, RNF214, RNF24, RNF8, RNPEP, ROBO1, RPA4, RPGR, RPL10A, RPL17, RPL22, RPL26, RPL26L1, RPL29, RPL30, RPL35A, RPL36A, RPL36AL, RPL37, RPL39, RPL7L1, RPL9, RPLP0, RPN1, RPRD1B, RPS17, RPS19, RPS20, RPS21, RPS25, RPS26, RPS27L, RPS4X, RPS6, RPS7, RPS8, RRAD, RRAGB, RRAS, RRP1, RRP15, RSKR, RSL24D1, RSPO3, RTF1, RTF2, RTL10, RTN3, RUFY3, RUNDC1, RUVBL2, RWDD1, RWDD3, S100A10, S100A13, SALL4, SAMM50, SANBR, SAP30BP, SAP30L, SAT1, SBDS, SCAF4, SCARA3, SCFD1, SCFD2, SCHIP1, SCMH1, SCN1B, SCN4B, SCP2, SCRG1, SCYL3, SDC4, SDF2L1, SDHAF1, SDHAF4, SDHD, SDR42E2, SEC13, SEC16A, SEC22B, SEC23B, SEC24B, SEC24C, SEC61B, SEC63, SECISBP2L, SELENOI, SELENOM, SEM1, SENP2, SEPSECS, SERAC1, SERINC1, SERPINB5, SERPINB9, SERPINF1, SERTAD1, SERTAD3, SESTD1, SET, SETD4, SETD7, SETD9, SF3B5, SFR1, SFRP1, SFXN1, SGCA, SGF29, SH2D3A, SH3GL1, SHC1, SHISAL1, SHMT2, SHOC2, SHQ1, SIAH1, SIK1, SIM2, SINHCAF, SIPA1L3, SIRAL1, SIRAL2, SIRT3, SKP2, SLC11A2, SLC12A8, SLC14A2, SLC15A3, SLC16A5, SLC17A9, SLC24A3, SLC25A1, SLC25A12, SLC25A23, SLC25A27, SLC25A28, SLC25A39, SLC25A40, SLC25A43, SLC25A46, SLC26A11, SLC26A4, SLC30A4, SLC30A6, SLC30A7, SLC35A1, SLC35B1, SLC35E3, SLC35F2, SLC35F4, SLC37A3, SLC38A9, SLC39A14, SLC39A7, SLC43A1, SLC44A2, SLC44A3, SLC4A4, SLC7A2, SLC7A3, SLC9A8, SLC9A9, SLCO2B1, SLF1, SLF2, SLFN5, SLU7, SMAD1, SMAGP, SMAP2, SMARCA4, SMARCA5, SMC4, SMG5, SMG9, SMIM10, SMIM12, SMIM15, SMIM20, SMPD4, SNAI1, SNAP23, SNAPC4, SNAPC5, SNIP1, SNRNP48, SNRNP70, SNRPD2, SNRPE, SNRPF, SNRPN, SNUPN, SNW1, SNX13, SNX17, SNX21, SNX27, SNX9, SOCS1, SOD1, SOD3, SORBS2, SORCS1, SOX9, SP140L, SP2, SPAG1, SPCS1, SPCS2, SPCS3, SPDL1, SPDYA, SPDYE21, SPDYE5, SPG11, SPHK2, SPIB, SPIN1, SPIN2B, SPIRE1, SPNS2, SPOUT1, SPSB2, SPTAN1, SPTSSA, SQLE, SRA1, SRD5A3, SRF, SRGAP1, SRGAP2B, SRGAP2C, SRI, SRP14, SRP19, SRP72, SRPRB, SRPX2, SRSF1, SRSF10, SRSF9, SS18, SSB, SSR1, SSR2, SSR4, ST13, ST6GALNAC2, ST8SIA1, STAM2, STAMBP, STAP1, STARD10, STARD3NL, STAT1, STAT6, STAU1, STEAP1, STEAP2, STIM2, STING1, STK17A, STK17B, STK31, STK36, STOM, STRAP, STX8, STXBP5, SUB1, SUCLG2, SUCO, SUDS3, SULT1A1, SUMO1, SUMO2, SUMO3, SUPT16H, SUPT7L, SUSD6, SVIP, SWI5, SYCP2, SYCP3, SYDE2, SYNJ2, SYNM, SYNRG, SYT1, SYT14, SZRD1, TAB1, TAF11, TAF15, TAF1B, TAF1C, TAFA2, TANGO2, TANGO6, TAOK2, TAP1, TAP2, TAPBP, TARBP1, TARS3, TASOR2, TATDN1, TAX1BP3, TBC1D19, TBC1D22A, TBCB, TBCCD1, TBK1, TCAF2, TCEAL1, TCEANC, TCERG1, TCF20, TCF25, TCF3, TCP11L2, TCTN1, TCTN3, TECPR2, TEFM, TEK, TENM4, TENT2, TERF2IP, TEX2, TFE3, TFEB, TFIP11, TGFBRAP1, THAP6, THG1L, THUMPD1, THY1, TICAM1, TIGAR, TIMM10B, TIMM21, TIMM23B, TIPARP, TLN2, TLR3, TM2D1, TM7SF3, TMA7, TMBIM4, TMBIM6, TMCO1, TMCO4, TMED1, TMED2, TMEM11, TMEM115, TMEM138, TMEM147, TMEM14A, TMEM14C, TMEM175, TMEM184B, TMEM205, TMEM208, TMEM220, TMEM230, TMEM242, TMEM258, TMEM35B, TMEM39A, TMEM39B, TMEM44, TMEM65, TMEM67, TMEM68, TMEM87B, TMEM91, TMEM94, TMOD2, TMPO, TMT1A, TMX4, TNFAIP2, TNFRSF10B, TNFRSF14, TNFSF10, TNFSF11, TNFSF13, TNFSF13B, TNFSF14, TNFSF15, TNIP2, TNKS, TNPO2, TNS2, TOLLIP, TOMM20, TOMM22, TOMM40L, TOMM5, TOMM7, TOP2B, TP53, TP53I3, TPI1, TPM3, TPP2, TPRKB, TRADD, TRAFD1, TRAM1, TRANK1, TRAPPC10, TRAPPC9, TRIM22, TRIM23, TRIM3, TRIM4, TRIM47, TRIM68, TRIM72, TRIM8, TRIP12, TRIP4, TRIP6, TRIR, TRMT10A, TRMT10C, TRMT11, TRMT61B, TRMT9B, TRNT1, TRPM6, TRPT1, TRRAP, TSACC, TSC1, TSEN15, TSLIG2, TSLIG3B, TSNAX, TSPAN3, TSPYL4, TSR1, TSTD2, TTC1, TTC19, TTC39C, TTI1, TTI2, TUBB, TUBB2A, TUBB4B, TUBGCP2, TULP4, TUSC2, TUT4, TUT7, TVP23A, TVP23B, TWIST1, TXNDC12, TXNL4A, TXNRD2, TXNRD3, TYK2, U2AF1, U2AF2, UAP1, UBA3, UBA7, UBB, UBD, UBE2A, UBE2F, UBE2G1, UBE2G2, UBE2J2, UBE2N, UBE2Q1, UBE2Z, UBE3B, UBL4A, UBLCP1, UBN1, UBQLN1, UBR3, UBR7, UBXN1, UBXN2A, UFD1, UFSP2, UGCG, ULK3, UNC45A, UNK, UNKL, UPF1, UPF3B, UPP1, UQCC3, UQCC5, UQCR10, UQCRC1, UQCRC2, URI1, USP3, USP44, USP53, UTP15, UTP4, UTY, UVRAG, UXT, VAMP1, VAMP3, VAMP4, VAPB, VASP, VCAM1, VCF1, VDR, VEZF1, VEZT, VGLL4, VILL, VIM, VKORC1L1, VMA22, VOPP1, VPS13A, VPS26B, VPS37C, VPS4A, VPS50, VPS72, WARS1, WASF2, WASHC2A, WDFY1, WDR19, WDR35, WDR41, WDR44, WDR47, WDR75, WDR90, WIPF1, WIPF2, WNK3, WNT2B, WTIP, XAF1, XPC, XPO4, XPO5, XPO7, XRCC6, XRN1, XRRA1, XTBD1, XYLT2, YAF2, YBX1, YEATS4, YIF1A, YIPF6, YJU2B, YKT6, YME1L1, YPEL2, YTHDF1, YTHDF2, YWHAH, ZBED11, ZBED8, ZBTB1, ZBTB16, ZBTB17, ZBTB22, ZBTB34, ZBTB40, ZBTB8B, ZC3H12A, ZC3H13, ZC3H15, ZC3H18, ZC3H7B, ZC3HAV1, ZC3HAV1L, ZCCHC9, ZDHHC13, ZDHHC14, ZER1, ZFAND2A, ZFAND6, ZFP14, ZFP64, ZFP90, ZFPM2, ZFR, ZHX1, ZKSCAN1, ZKSCAN8, ZMAT5, ZMYM3, ZMYM4, ZMYND19, ZNF10, ZNF124, ZNF16, ZNF180, ZNF182, ZNF197, ZNF2, ZNF207, ZNF224, ZNF226, ZNF234, ZNF24, ZNF251, ZNF254, ZNF260, ZNF273, ZNF280D, ZNF286A, ZNF3, ZNF331, ZNF333, ZNF335, ZNF347, ZNF362, ZNF384, ZNF395, ZNF41, ZNF429, ZNF431, ZNF443, ZNF444, ZNF462, ZNF468, ZNF484, ZNF485, ZNF487, ZNF507, ZNF512, ZNF521, ZNF552, ZNF556, ZNF557, ZNF559, ZNF561, ZNF567, ZNF568, ZNF569, ZNF570, ZNF571, ZNF585B, ZNF589, ZNF595, ZNF611, ZNF626, ZNF629, ZNF638, ZNF639, ZNF652, ZNF660, ZNF7, ZNF70, ZNF700, ZNF701, ZNF714, ZNF75A, ZNF765, ZNF770, ZNF771, ZNF786, ZNF800, ZNF804A, ZNF808, ZNF821, ZNF83, ZNF846, ZNF862, ZNF91, ZNG1A, ZNG1E, ZNHIT1, ZNHIT3, ZNRD2, ZSCAN25, ZSCAN29, ZSCAN5A, ZYX
